Paper: PMC9238072 (part 2 of 3)
Gene lists read by software from the paper's tables and supplementary files (Rummagene). Names were converted to human gene symbols, whatever the organism studied; row order is not kept.

Column: 12915_2022_1349_MOESM2_ESM.xlsx-Table_S2_normal_hearing_lists-Unnamed_2
Genes (627): ZFPL1, ANKRD65, RRS1, MUC20, TOP1MT, MAZ, PPM1F, TEKT3, ARID4B, MYO1C, LFNG, MTFMT, PTPRE, UBR1, GPRC6A, PPP1R9B, HSPB9, ADAM7, HELQ, DYTN, DCANP1, NAA80, KRTAP1-1, KRT84, KRT31, SYNE2, TRIM55, LAD1, COL18A1, RAD17, EML2, GCNT2, CCDC34, PSG9, PRDM12, PNPLA7, ARHGEF11, ABCB8, NKD1, KRTAP16-1, IST1, NME4, PCDHB6, NEBL, OR52H1, TMEM254, CCDC90B, ZNF92, ADAD2, CLN3, WWC1, AFAP1L2, CDH23, PTX4, DHX8, CPN2, ZFP91, GP6, DNAH6, PAQR5, PKD2L1, CYS1, SEC16B, ARAP3, PSAPL1, HINT1, ITIH1, ITGA11, SEC14L2, GRK4, SFTPA2, WDR90, FMNL1, FGF21, TMEM179, CPEB4, GBGT1, TMEM214, EVPL, GFY, AGBL1, BHLHE22, CENPF, BORA, FAM47C, FAM135B, SMO, LAMB1, DDX53, PREB, VPS53, PMS1, OR2C1, SGIP1, BTN3A1, KIF1A, FREM2, DCDC2C, LPP, KRTAP2-2, OR4D10, SYNPO2L, ADAM32, CSPG4, ATP8B1, MYOM3, TUBA3E, GUCY2F, KLK10, MYO3A, LPA, AVL9, CAPN8, SIRT6, SLC26A11, GLI3, SCEL, PCDHB8, PCDHGA8, SPANXN4, TFCP2L1, SYNE3, ATP7A, OCA2, ARHGEF18, CCNL2, ADAMTS8, MAGEC3, TOP3A, PIP5K1C, COPE, ARMH4, MALRD1, C21orf58, ADH7, FHL1, PRB4, NOSTRIN, ZNF878, SH3BP4, ANKRD44, PTPRT, DRC4, DNAH10, SOX1, LCN10, FAM47E, DVL3, C16orf96, TCERG1, POLR1B, OR1D2, CTSL, PPP1R15A, HSD17B4, OPRM1, GABRR1, SP140, MOS, TRAPPC12, ELAC2, ADD1, SORL1, ALDH9A1, POLG, AMPD2, C5orf52, WDR86, STAP2, DDX10, DNAH1, NRN1L, PHLDA1, DGLUCY, CFAP54, CTBS, KIF1B, SVIL, RBMS3, OTOF, PAICS, WBP11, OR2AE1, ANKLE1, GRHL3, FBLN7, XAF1, SFTPC, PROSER2, GFM2, ELMO3, ATOH8, DPP7, CCDC157, SPTBN5, DUSP16, F9, ADGRL4, GCK, MAST2, APOL3, P4HA3, OMP, IQCE, COL4A4, PRIM1, DNAJC28, NUMBL, ZNF414, ZRANB3, MIOX, MSS51, SLC22A25, TSPAN6, MUC19, GRIN3B, CPEB2, C22orf42, TMEM229A, NKAP, TMC4, AOAH, CENPV, OLFM1, DMD, SACS, VMO1, TBX6, TTC29, AKR1B15, MYOM2, COL16A1, EPG5, PRDM2, CSAG1, MORC4, CCDC137, ZNF77, SUCLG2, ITSN1, NIPSNAP3B, OTUD7A, OXNAD1, CLCA1, IL4R, EIF2B3, SRP14, ITIH4, PLA2G2C, C2orf76, ZFHX3, KL, ETV4, GNLY, ZNF470, SLC15A2, PARP8, MTRR, CFAP251, XRCC1, ATAD3B, DNMT1, BRD2, BCL2L10, VRK3, GRIPAP1, ZBTB33, FAT2, SRMS, OR8G1, MUC17, SAMM50, WDR26, TBC1D32, RNASEH2B, CCDC141, DSG1, EXO1, MIA2, OTUD4, NEURL4, NRG1, ACSM4, SLC10A1, NOTCH4, LTBP1, TMEM81, MLYCD, AHNAK, CCDC180, RRP36, PRKCSH, CIMIP2B, PRKAG3, TBC1D1, NQO1, TJP1, GGN, ESR2, DDX3X, SYN2, TXNDC16, EZH2, OTOG, KIF2B, GPR101, FCRL3, TAP1, ITPKB, KBTBD13, MIMS2, AVEN, CRLF3, GIMAP4, OBSCN, IQANK1, IFT172, MAGEE2, APC2, KCNA7, GPR151, CFAP70, PLD2, H2BW2, HOMEZ, PRR12, TRPM3, RGS11, FAM120C, ESYT2, SLFN12L, FAM117B, TAAR9, SHROOM4, ZNF211, PIK3C2G, PRDM6, SEC31B, OR1L1, LUZP1, CACNA1F, HAUS6, TMEM144, RHOT2, COG4, PEG3, WWC3, EFL1, TMIE, ACSM2A, MUC7, CAV3, LILRA4, C1orf116, MAGEB16, GALNTL5, SLC16A2, CROCC2, DPH6, MTCH1, TTC21A, DERL3, NACA, FOXF2, CCDC17, PEPD, CNTN6, KDM4A, CBY2, PRICKLE3, RELN, MINK1, CHRNA3, RELT, HTRA4, VN1R1, CLDN7, OR6K6, KRTAP2-1, AKAP3, RAE1, PLCB1, HMCN1, SCN9A, DGKK, KCNG2, CDC6, DHRS4L2, PACSIN3, KIF4A, BRI3BP, SLX4, FAM149B1, MAP7, RNF215, GDPD4, MGAM, IQSEC1, SPC25, PDE1C, FSIP2, MAP7D1, ASIC4, TRPA1, KIAA0319, CALML4, TNRC18, SEC24D, PTPRZ1, CAPNS1, VWDE, SLC39A14, MMP28, MTA1, MYO5C, TRIOBP, SAMD1, BTBD17, P2RY4, PRNP, TP53TG5, EPHA10, KDSR, SLC22A10, SOCS7, MEAK7, TMIGD2, PLEK, RFX7, PRKRA, MRPL27, TMPRSS7, FER, RBM10, OR51F1, COA6, TTN, CYP24A1, WDSUB1, PKD1L3, GPR135, ALDH1B1, RRP15, COL26A1, MCOLN2, IFNA10, TNNI3, PODXL, SPTA1, MISO1, TSPAN10, PLEKHG5, CEP126, ABCA10, ZNF534, BUB3, RTL9, NID2, ATAD5, EPX, UBL7, ECD, TTLL1, RAB40A, NQO2, OTC, TMEM44, C4orf17, EEA1, KLHL20, SIGLEC5, TYW3, TEP1, VRK1, GSE1, TNNC2, WRAP73, GPSM2, LOXL1, ZNF446, FMO2, WDR17, C10orf90, SLC39A3, CITED4, HAVCR1, CTBP2, ZNF683, KRTAP3-2, ABCC11, MUC3A, KAT6B, MSH3, PLEC, FHDC1, DLGAP5, AKNA, TNRC6B, TMC2, MOV10L1, THAP11, FAM81B, PDF, ADAM30, CYB5R2, PLBD1, CENPS-CORT, SLC26A4, IFT140, ABCA7, OR8B4, TMC6, EIF2AK3, CENPS, XIRP2, CHN2, TIGD3, RAD52, OR8B3, C2CD4B, CASZ1, OR11H6, CARD10, GUCY2C, IFT38, CSMD2, ADAMTS14, PI4KA, SGSH, C4orf50, RANBP3L, HSPBP1, CTU2, CACNA1A, OSBP2, STPG2, DNASE2B, HSD3B7, MYO7A, ABCA13, TOGARAM2, PHKB, ASCL1, MINAR1, TBX22, PTPN18, SPATA19, MORN2, TTC4, ACSM5, CATSPER2, TLL2, DNAH7, EEF1AKMT4, DDRGK1, MYOG, LRRC18, OR4C46, TTC38, DEFB126, TRIM49, ZRSR2, SLC38A5, TAS1R3, NOX5, RSKR, ANKRD36B, NOS2, ALLC, BCO1, IL6R, SBNO1, COQ6, CABLES1, GPCPD1, FAM47E-STBD1, IQCK, C14orf180, SLC16A1, LPIN3, PIEZO1, DNASE1L3, HNRNPCL1, FHL5, C19orf33, CYP2C18, CDCA8, RNF17, MACF1, PNLIPRP3, ARHGEF37, B4GALNT2, DNAH17, MICOS10-NBL1, EYS, MICA, GRID2IP, POMT1, ZFP28, KIAA2012, GEMIN4, MBL2, ASCC1, TLDC2, ITIH6, THYN1, CNN2, CLN5, SIMC1, FLG2, CYB5D1, KNOP1, TAF7L, FGGY, MROH2A, MED15, HHIP, UBQLN3, TRMT2A, TEX11, CCDC6, RFPL1, AFTPH, AP1G2, ARSD, FAM186A, PZP

Column: 12915_2022_1349_MOESM2_ESM.xlsx-Table_S2_normal_hearing_lists-Unnamed_3
Genes (344): PRKRA, CCDC137, FLG, MIOX, ITSN1, DGKK, MAP2, YY1, SMPD1, TMC2, DMD, FREM1, EVPL, ZNF785, NOTCH4, BPIFB6, GRK4, AP1G2, DDX10, KRT10, LTBP1, RAE1, COG4, GPR135, EPX, C19orf33, NRG1, MCMDC2, AGBL1, HPS1, RBM28, CEBPA, DOCK6, TSPAN6, ITIH6, AKAP3, CRYBB3, FASTKD5, MYO1C, CHRNA3, RFX7, OTOG, KIAA0319, DSG1, TTC21A, COL16A1, CHAT, DPYD, SVIL, ARID1B, ZNF142, ANXA9, PLD2, KRT17, TMEM229A, BLTP1, PRDM12, CDC6, PHRF1, CBY2, MED15, SACS, OR10J1, FGGY, MORN2, CSAG1, MYO7A, GFY, CCNL2, MICA, SLC39A3, CASP8AP2, THYN1, ZRSR2, RTL9, PRR12, TNNC2, EGFL6, BRD2, ADAMTS14, GRID2IP, EPHB6, SGIP1, ABCB8, ALDH9A1, ASAP3, PAICS, CAPN8, TLL2, NOP9, DDRGK1, OR8B3, SIGLEC5, LMF2, TOGARAM2, PTPRT, SCN9A, NADK, PCDHB8, POLA1, SYNE2, PNPLA7, POLG, FBN3, ARID4B, PLEKHG7, EML2, ENAH, MDN1, OR4C46, CENPS, MAST2, ZNF878, KRT31, FHDC1, DZANK1, LAMB1, RNF128, MAZ, MUC22, PRKAG3, ZNF77, CAV3, COL12A1, DIP2A, KRT6A, SCARF2, NID2, SGSH, SPTBN5, AOAH, MAN2B2, ARAP3, CARMIL2, WRAP73, SIMC1, NDUFAF1, ZNG1F, DNASE2B, DHX37, SLC39A11, TBXAS1, VWDE, OR1E2, TAP1, RNASEH2B, GPSM2, TMPRSS7, VWA3B, XIRP2, POMT1, SLX4, PLCB1, KIF2B, SLC10A1, SPTA1, OTOF, USH2A, NSRP1, TIMELESS, GUCY2C, NMBR, BEST3, VWA5B1, PI4KA, SYN2, DYSF, CFAP276, COL24A1, SEC16B, ATP8B4, ANGPT1, LPIN3, PAQR5, MYO3A, DHRS4L2, BTN3A1, BTBD17, CAPN14, MRPS16, PRNP, ZFPL1, P2RY4, GBGT1, HAUS6, OPRM1, CCDC141, TOP3A, PIEZO1, TCERG1, APC2, ATP8B1, MSS51, COL18A1, TBX22, OSBP2, CACNA1F, DNAH9, PHKB, SNCAIP, ACTN3, SLC38A5, DNAH6, SOCS7, PROSER2, FAM120C, DRC4, PKD2L1, GSDMC, SOX1, MYO5C, CNKSR1, CNPY4, TRIOBP, PCDHB6, SORL1, LAD1, GMPPA, TMEM254, DAAM2, TMEM144, SIGLEC1, NEB, RRS1, TXNDC16, RAD52, MINAR1, LRP4, ANGPTL8, FAM81B, EYS, WDSUB1, ZRANB3, EIF2B3, EFCAB13, IFT38, IFT140, TEP1, MTFMT, TMEM177, RAB40A, SYNE3, GRIN3B, MYPN, SLC26A11, CASZ1, DCDC2C, COL11A2, SLC26A4, OLFM1, WDR17, MMP28, ADGRV1, CTU2, STAP2, ZNF534, OTC, GAA, PRB4, BCO1, DPP7, C9orf43, OMP, ZFHX3, PLEKHG5, PDZD7, TLDC2, OBSCN, RNF17, UBR4, DCHS1, PZP, RSKR, IQSEC1, TBC1D32, AHNAK, MUC17, CCDC85A, DNAH10, GFM2, ACSM4, KIAA2012, MCOLN2, SEC24D, PKHD1L1, EPN3, ELOVL5, MYH4, COQ6, CSPG4, SRP14, RGS11, PDIA2, OCA2, DNAH1, DGKZ, CENPS-CORT, SPANXN4, DVL3, DNAH17, CAPNS1, NEBL, FBLN7, GPR45, OR4D10, PRSS55, WWC3, RGS3, COL5A3, DNASE1L3, IQCE, PLEC, MAP7D1, GCNT2, DMXL1, GLI3, PEG3, PSAPL1, MPO, DNAH7, RELN, MYOM2, ZIC5, ATXN7, TOP2A, MPP3, SRRM5, ADH7, SLC12A2, PDZD2, ZDHHC1, CEP295, SIRT6, KDM5A, ATAD5, SEC31B, MASP2, OR11G2, GPR151, ABCA7, ABCB5, EEA1, TJP1, KIF1B

Column: 12915_2022_1349_MOESM2_ESM.xlsx-Table_S2_normal_hearing_lists-Unnamed_4
Genes (345): RBM28, PZP, CBY2, MCMDC2, ATP8B4, COL16A1, TBXAS1, MED15, P2RY4, ANGPT1, PROSER2, DIP2A, DPP7, KIAA2012, MMP28, NOX5, GMPPA, NEB, RRS1, CENPS-CORT, SLC39A3, AOAH, IQCE, TMC2, AGBL1, EGFL6, DAAM2, ADGRV1, AHNAK, NADK, TXNDC16, WDR17, PRNP, CDC6, CENPS, MYO3A, SGIP1, GPR151, GPSM2, RAD52, RNF17, SLC39A11, UBR4, CACNA1F, ASAP3, ZNG1F, ITSN1, AKAP3, PI4KA, NDUFAF1, MASP2, OR4C46, KIF2B, ABCB8, TAP1, ZNF77, CNKSR1, GUCY2C, TOP2A, DGKZ, FASTKD5, DPYD, OMP, NOP9, DNAH10, SVIL, ZNF785, PHKB, CAPN14, SPANXN4, PAICS, GBGT1, TOP3A, STAP2, TTC21A, ZNF878, PSAPL1, TNNC2, GRID2IP, TMEM254, MYO1C, OTOG, EEA1, BTBD17, TSPAN6, NID2, MPP3, HAUS6, PLD2, SORL1, PRB4, ATP8B1, FBN3, GFM2, MICA, MAZ, MAN2B2, OLFM1, COL18A1, ENAH, PLEKHG5, SIGLEC1, RGS11, PCDHB6, PKHD1L1, SIMC1, MSS51, GSDMC, GPR135, SRP14, SCN9A, CSPG4, FGGY, ABCB5, ATXN7, LPIN3, ZIC5, COL5A3, DNASE2B, TCERG1, TMEM229A, GCNT2, OBSCN, PNPLA7, RELN, BPIFB6, DNAH7, MYO7A, OR8B3, SIGLEC5, DNASE1L3, LAD1, MAST2, SLC26A4, MUC17, RAE1, PLEKHG7, SACS, SGSH, ARID1B, MDN1, KRT6A, USH2A, MAP7D1, KRT31, TRIOBP, PRSS55, EIF2B3, PDIA2, SPTA1, DVL3, ABCA7, MRPS16, CTU2, EFCAB13, BLTP1, BRD2, WWC3, SLC38A5, ITIH6, DMXL1, POMT1, TBX22, ANXA9, MYO5C, GRIN3B, SLC10A1, SYNE3, XIRP2, OR11G2, SEC16B, IFT38, CNPY4, ADAMTS14, DYSF, CEBPA, OPRM1, IFT140, PRKAG3, ZFPL1, CAPN8, MINAR1, DGKK, POLG, EVPL, TMPRSS7, DRC4, OTOF, VWA5B1, WDSUB1, PRKRA, COL12A1, CHRNA3, TMEM144, C19orf33, CAV3, DNAH9, PLEC, KIAA0319, EPHB6, POLA1, OTC, RAB40A, CEP295, THYN1, SLC12A2, LRP4, SYN2, SMPD1, MYPN, EYS, NSRP1, OR1E2, PAQR5, MCOLN2, PRR12, DNAH17, PDZD2, MPO, LTBP1, SNCAIP, ELOVL5, MIOX, CASP8AP2, SLX4, SPTBN5, MYOM2, KDM5A, GLI3, CCDC85A, OCA2, PKD2L1, CRYBB3, SCARF2, TIMELESS, DNAH1, PIEZO1, CCDC141, RNASEH2B, CCDC137, OSBP2, NRG1, DCHS1, DZANK1, FAM120C, SOCS7, DDX10, COL11A2, ZDHHC1, ZFHX3, EPN3, SRRM5, FREM1, YY1, SOX1, BCO1, VWDE, TOGARAM2, RSKR, ZRANB3, EPX, KRT17, PRDM12, MAP2, MUC22, HPS1, ATAD5, PHRF1, RFX7, TJP1, OR4D10, AP1G2, COL24A1, CCNL2, RTL9, FHDC1, BEST3, DSG1, TBC1D32, FLG, PTPRT, SLC26A11, CAPNS1, ALDH9A1, CSAG1, NMBR, TLL2, PCDHB8, NOTCH4, SEC31B, C9orf43, NEBL, SYNE2, COG4, RNF128, MORN2, KIF1B, BTN3A1, DMD, ARID4B, GPR45, GRK4, PEG3, LMF2, DHRS4L2, ACSM4, ZNF142, WRAP73, ZNF534, ARAP3, FBLN7, DOCK6, APC2, PLCB1, TEP1, COQ6, CHAT, KRT10, DDRGK1, FAM81B, SEC24D, CARMIL2, OR10J1, VWA3B, ANGPTL8, RGS3, MYH4, ADH7, DCDC2C, GFY, SIRT6, PDZD7, EML2, LAMB1, DNAH6, TMEM177, TLDC2, MTFMT, IQSEC1, GAA, DHX37, ACTN3, CFAP276, ZRSR2, CASZ1

Column: 12915_2022_1349_MOESM2_ESM.xlsx-Table_S2_normal_hearing_lists-Unnamed_5
Genes (221): TMEM177, TOP3A, PCDHB6, RTP1, OBSCN, LRP4, SPANXN4, DPYD, PDIA2, PDZD7, SVIL, GBGT1, PJVK, MAP2, COL5A3, ELOVL5, SCN9A, CNKSR1, YY1, PRKAG3, TCERG1, FLG, SYNE2, PCNX4, TBXAS1, VWA5B1, UBR4, TOP2A, PRDM2, CHRNA3, CACNA1F, DNAH9, MICA, NMBR, TMPRSS7, DOCK6, ABCA13, KRT77, KRT10, VWA3B, MED15, RNF128, PKHD1L1, MYPN, LTBP3, NID2, MUC17, TJP1, TXNDC16, CADM1, KRT6A, DPP7, SLC26A11, IFT140, MAN2B2, DSG1, HPS1, TMC2, NADK, PNLIPRP3, BCO1, WWC3, SLC39A3, SYNE3, LAMB1, COG4, PTPRT, ASCL1, DNAH7, PEG3, SLC26A4, SIRT6, STAP2, SNCAIP, CFAP61, GFY, ACSM4, ZNF785, DNASE1L3, RELN, ADAMTS14, SEC31B, ZNG1F, CEP295, FLNA, SRP14, INTS11, LPIN3, TOGARAM2, FBN3, S1PR3, SOCS7, OR4C46, ITIH6, XIRP2, ZFPL1, EIF2B3, DHRS4L2, POLA1, MDN1, PSAPL1, ZNF142, SYN2, OVCH2, TMEM254, ZIC5, TBX22, DNAH1, COQ6, NSRP1, APC2, OSBP2, CAPNS1, RGS11, NOP9, OTOG, PLEKHG7, SGIP1, BRD2, MN1, CAPN14, COL12A1, ZNF77, OCA2, TTC21A, CARMIL2, MAZ, ABCB8, RNASEH2B, BTN3A1, PARP4, PRKRA, MYO3A, AOAH, SLC12A2, INCENP, ATP8B4, C19orf33, CHAT, MASP2, ZFHX3, ANGPT1, ABCA7, ZNF727, RFX7, DVL3, PGM5, DAAM2, FREM1, MINAR1, RSKR, MMP28, DMXL1, EPX, OTC, CDC6, FAM81B, RGS3, DDRGK1, TLDC2, DNAH3, PLD2, PLEC, OR11G2, SEC24D, GLI3, GRID2IP, SLC38A5, CELSR1, ARID1B, CFAP276, PLCB1, SFT2D3, DRC4, CFAP251, MYO5C, KRT31, KDM5A, ZDHHC1, DDX10, DNAH6, ZRSR2, POLG, SRRM5, DCHS1, MTFMT, FBLN7, P2RY4, RTL9, PLEKHA4, HAUS6, KIF1B, WDR17, ALDH9A1, EVPL, LTBP1, PROSER2, LMF2, TLL2, RAE1, GRK4, SOX1, SEC16B, CCDC141, MOK, SACS, NEB, NOTCH4, DNAH10, PRDM12, COL11A2, BLTP1, MYH4, MAML2, MALRD1, PIEZO1, PNPLA7, MFSD6L, VWDE, NRG1, DMD

Column: 12915_2022_1349_MOESM2_ESM.xlsx-Table_S2_normal_hearing_lists-Unnamed_6
Genes (222): KRT31, NRG1, TBX22, TMEM177, DNAH10, SGIP1, SLC26A11, RGS3, DDRGK1, TJP1, KDM5A, WDR17, DNASE1L3, OBSCN, DSG1, RSKR, OCA2, SRP14, TBXAS1, MED15, NSRP1, INTS11, DDX10, PIEZO1, FREM1, FBLN7, CNKSR1, VWA3B, RTL9, TOP2A, GLI3, RNF128, FLG, SEC31B, LMF2, CHRNA3, CARMIL2, ASCL1, ZNF785, MAN2B2, MYO3A, PDZD7, SYNE3, DAAM2, BCO1, RNASEH2B, DVL3, OR11G2, TLL2, GFY, ZFPL1, OR4C46, SYNE2, KIF1B, DMD, PRKAG3, MN1, SACS, SEC16B, LTBP1, DCHS1, ZIC5, DRC4, GRID2IP, DNAH3, LTBP3, NMBR, FBN3, PRDM2, EPX, PRDM12, RFX7, MAZ, SIRT6, PEG3, PJVK, CELSR1, OTOG, KRT6A, COQ6, CEP295, TMC2, PLD2, VWA5B1, DPYD, NEB, MAP2, PNPLA7, ITIH6, XIRP2, PKHD1L1, ABCB8, ZNF727, ANGPT1, S1PR3, RAE1, MYO5C, CFAP276, DMXL1, DNAH6, CCDC141, COG4, PARP4, SNCAIP, MOK, CACNA1F, PCNX4, HPS1, TOP3A, SRRM5, ZDHHC1, PSAPL1, CDC6, OVCH2, PRKRA, MASP2, PROSER2, TXNDC16, MUC17, OTC, NID2, APC2, PTPRT, ABCA13, PNLIPRP3, VWDE, UBR4, C19orf33, DHRS4L2, CFAP251, POLG, RELN, ZFHX3, COL12A1, RTP1, TMPRSS7, NADK, MICA, SEC24D, POLA1, INCENP, MFSD6L, PDIA2, ZNF142, MYPN, TTC21A, LRP4, SLC26A4, DOCK6, PLEKHA4, SYN2, SLC12A2, KRT77, MINAR1, TMEM254, COL5A3, P2RY4, SVIL, SFT2D3, SLC39A3, CADM1, GRK4, BTN3A1, ZNF77, PLCB1, SOX1, MALRD1, IFT140, MAML2, TLDC2, ARID1B, CHAT, DNAH7, ACSM4, TOGARAM2, YY1, SLC38A5, LPIN3, ABCA7, ALDH9A1, GBGT1, PCDHB6, MYH4, ATP8B4, ZRSR2, NOTCH4, PGM5, FLNA, RGS11, MDN1, STAP2, ZNG1F, SPANXN4, SCN9A, EVPL, OSBP2, DPP7, BLTP1, TCERG1, BRD2, KRT10, DNAH9, WWC3, MMP28, PLEC, NOP9, NOX5, CFAP61, MTFMT, COL11A2, CAPN14, LAMB1, SOCS7, FAM81B, ADAMTS14, HAUS6, PLEKHG7, ELOVL5, EIF2B3, DNAH1, AOAH, CAPNS1

Column: 12915_2022_1349_MOESM2_ESM.xlsx-Table_S2_normal_hearing_lists-Unnamed_7
Genes (133): PGM5, KRT31, SPANXN4, MICAL2, MASP2, ZNF785, KIF1B, OR4C46, BCO1, MTHFD1L, WWC3, ZNF77, IFT140, INTS11, SEC31B, SLC38A5, TMPRSS7, MYO5C, RSKR, PLEKHA4, PRDM2, SLC26A4, LTBP1, UBR4, MYPN, ZNF23, VWA5B1, ASCL1, KDM5A, ELOVL5, FLNA, STAP2, ABCC1, FREM1, ATP8B4, C19orf33, ABCA13, EVPL, EPX, DSG1, CAPN14, TMEM177, ABCA8, RTL9, SOX1, TLDC2, AGRN, GRID2IP, CHAT, PDZD7, FRAS1, OSBP2, TEX13B, XIRP2, ENDOG, SLC39A3, CACNA1F, ZFHX3, SFT2D3, ADAMTS14, CEP295, ZNG1F, VPS41, TCERG1, TXNDC16, TLL2, PLD2, P2RY4, EPHA10, SIRT6, FBN3, PEG3, SRP14, DNAH1, RNF128, COL12A1, ZIC5, MC1R, ZDHHC1, RFX7, DRC4, PDIA2, POLA1, ANGPT1, TBXAS1, SYNE2, PLEC, DCHS1, DVL3, DAAM2, CFAP251, GFY, TOGARAM2, DPP7, WDR17, DNAH10, DNAH3, NEB, MTFMT, SYNE3, MAZ, FBLN7, MAP2, SNCAIP, ITIH6, IFNA10, MPO, DOCK6, AOAH, DNAH7, DMD, DNAH6, CCDC141, PIEZO1, NMBR, APC2, RGS3, DMXL1, MFSD6L, ASB16, MALRD1, FAM81B, KRT6A, COL6A5, FGL1, SACS, CDC6, PTPRT, DPYD, ZNF142, MMP28, RGS11, OBSCN

Column: 12915_2022_1349_MOESM2_ESM.xlsx-Table_S2_normal_hearing_lists-Unnamed_8
Genes (134): TBXAS1, CCDC141, RNF128, SIRT6, ZIC5, TMPRSS7, ZNF785, TLDC2, SEC31B, ITIH6, SLC38A5, DCHS1, OSBP2, ELOVL5, ADAMTS14, AGRN, DOCK6, ZNG1F, VPS41, FGL1, ENDOG, PGM5, ASB16, MTFMT, SACS, EPX, TEX13B, LTBP1, AOAH, MC1R, GRID2IP, ABCC1, EVPL, MYPN, ZDHHC1, DRC4, APC2, MFSD6L, TCERG1, DMD, ABCA8, PLEKHA4, FREM1, MALRD1, TXNDC16, VWA5B1, SYNE3, CAPN14, RGS11, MICAL2, PEG3, NEB, FBLN7, BCO1, GFY, PLEC, XIRP2, DVL3, FLNA, UBR4, FRAS1, CFAP251, SFT2D3, SOX1, ATP8B4, PDIA2, P2RY4, PRDM2, DPYD, MPO, RTL9, MASP2, CHAT, DNAH1, ABCA13, ZNF142, KIF1B, MTHFD1L, MYO5C, EPHA10, TLL2, DNAH7, SLC39A3, SNCAIP, C19orf33, SYNE2, KRT6A, DNAH3, DNAH10, DSG1, NMBR, COL6A5, DAAM2, MMP28, INTS11, ZNF77, OBSCN, FAM81B, PIEZO1, TMEM177, DMXL1, ZFHX3, CEP295, COL12A1, OR4C46, SRP14, DNAH6, WDR17, SPANXN4, IFNA10, PLD2, NOX5, FBN3, ANGPT1, IFT140, WWC3, KDM5A, SLC26A4, MAP2, CACNA1F, RFX7, TOGARAM2, RSKR, POLA1, ASCL1, RGS3, PDZD7, ZNF23, MAZ, KRT31, STAP2, DPP7, PTPRT, CDC6

Column: 12915_2022_1349_MOESM2_ESM.xlsx-Table_S2_normal_hearing_lists-Unnamed_9; 12915_2022_1349_MOESM2_ESM.xlsx-Table_S2_normal_hearing_lists-Unnamed_10
Genes (28): WWC3, PLEC, SCUBE2, UBR4, MALRD1, COL12A1, FLG, ZNF142, OBSCN, MRPL57, PLD2, ZNF23, PDZD7, MDN1, FBN3, MICAL2, FGGY, TLL2, FREM1, DAAM2, POLA1, ARHGAP11A, ADCY10, FLNC, FBLN7, PUS3, ITPRIP, DMD

Column: 12915_2022_1349_MOESM2_ESM.xlsx-Table_S2_normal_hearing_lists-Unnamed_11; 12915_2022_1349_MOESM2_ESM.xlsx-Table_S2_normal_hearing_lists-Unnamed_12
Genes (23): OBSCN, TLL2, PLXNA3, FGGY, DNAH3, DMD, ZNF142, NAT10, FREM1, SACS, COL12A1, DAAM2, UBR4, FLG, FLNC, PDZD7, FBN3, DNAH10, MPO, SCUBE2, PLD2, PLEC, MICAL2

Column: 12915_2022_1349_MOESM2_ESM.xlsx-Table_S2_normal_hearing_lists-Unnamed_13; 12915_2022_1349_MOESM2_ESM.xlsx-Table_S2_normal_hearing_lists-Unnamed_14
Genes (60): WDR33, DMD, SLC7A3, UGT2B10, VWDE, ADGRA1, DIPK2B, USP26, FRAS1, CDKL5, PLXNB3, PLEKHG5, ARSF, SYNE2, ARHGAP4, AHNAK2, PIEZO1, RBMXL3, SRPK3, MCF2L2, TNRC18, TMEM108, DIAPH2, IRS4, PLXNA3, AMOT, HSFX3, FAM47B, FGD1, ARSH, PABIR3, HUWE1, TRO, TJP2, NEB, FLG, DNAH1, ADGRG4, COL6A5, ZNF469, MROH2B, P2RY4, CHST15, SHROOM2, ABCA13, MUC4, BMP15, MGAM, GLI3, RP1L1, MUC16, KIF1B, PRR32, LAMP2, ERCC6L, SSX7, COL4A6, CACNA1F, FLNA, SAGE1

Column: 12915_2022_1349_MOESM2_ESM.xlsx-Table_S2_normal_hearing_lists-Unnamed_15; 12915_2022_1349_MOESM2_ESM.xlsx-Table_S2_normal_hearing_lists-Unnamed_16
Genes (181): ASB2, RGS3, SPATA16, SLC12A3, FAM81B, SEC24D, CFAP276, PCOLCE, DNAH9, TAP1, DIAPH1, VPS13A, MUS81, MN1, CARMIL2, ACOXL, MAZ, GRWD1, HSPA4, SACS, KRT77, KDM6B, SOX1, EVPL, TMC2, GCSAML, KRT27, PEG3, MUC17, AOAH, TMEM254, BLTP1, CAMSAP1, RNASEH2B, SLX4, BRD2, MYO5C, TRMT61B, COL12A1, DIS3L, OVCH2, RSKR, TXNDC16, ADAMTS14, GBGT1, AMY2B, DNASE1L3, LACTBL1, MPDZ, ABCA7, OR4C46, PDZD7, KCNA5, PRKAG3, DDX10, COL5A3, VWDE, DRC7, LIMS1, CACNA1H, NOP9, DHRS4L2, CEP350, ZFHX3, KDM1A, CORIN, MICA, AGTPBP1, PRLHR, ARMC3, LGR4, TTF2, SRRM5, DNAH6, OBSCN, MACF1, NSRP1, DNAH7, KRT31, FBLN7, PARP4, ZNF785, IFNLR1, ZNF142, PKHD1L1, ZNF77, MAN2B2, NID2, APMAP, CDC6, NADK, SAP30BP, SUN5, PCDHB6, DNAH10, ENTREP3, ALPK2, MAP2, LAMA2, CSRNP3, LTBP1, GPX2, GLI3, PIEZO1, MYO3A, VWA5B1, HEATR5A, ZNF599, ZNF563, NUP98, KRT10, FREM1, SVIL, HYOU1, LRP4, ZFPL1, APC2, FRMPD1, EPX, TOP2A, TMEM177, EIF2B3, NUMA1, GFY, PTPN22, INTS1, DYSF, USH1C, CNGB1, VPS41, SAMD9L, BCO1, HECTD4, ABCA3, DNAH3, MSS51, DCHS1, ABCA13, NRG1, LYLDT1, MASP2, PLCB1, RIN2, DNAH5, PNPLA7, MED15, PEPD, ENTPD2, DMXL1, NOTCH4, PCNX4, STAB2, SYNE3, PTPRT, PGM5, NAV2, DVL3, LAMB1, RAE1, CAPN14, SCN9A, MYH4, FSIP2, ITPRIP, POLG, USH2A, RELN, BTN3A1, PALM2AKAP2, MMP28, TLL2, H3-4, OR4S1, HMCN1, ADRM1, SCRN2, APBB3, SLCO1A2, SEC31B, OR2W3, ADGRV1

Column: 12915_2022_1349_MOESM2_ESM.xlsx-Table_S2_normal_hearing_lists-Unnamed_17
Genes (179): SYN2, BAZ1A, ANLN, ALOX15, SNX29, TMPRSS7, P3H4, KIF1A, XIRP2, SCN9A, SOX1, SLC26A4, ZFPM1, ABHD14B, NECTIN1, SOCS7, DPYD, COL28A1, ZFYVE27, RCL1, FGGY, SYNE2, ARID1B, DNASE1L3, GRK4, MUC16, ADCY10, DSG1, CADM1, DNAH1, ZNG1F, SLC7A6OS, ATP8B4, OCA2, ZNF492, TTLL3, ACE, DCHS1, CARMIL2, MYADML2, GPR180, ERCC6, WNT10A, GRAMD1A, RGS11, KLHDC10, STAP2, ABCB8, SLC26A11, MTCH1, ZIC5, MOK, ALDH9A1, PRDM12, WDR17, FBN3, PRDM2, SFT2D3, OTOG, PLK5, LTBP3, TNIP3, DRC4, DOCK6, HPS1, LMOD3, PDIA2, PRKRA, MYC, TDRD6, QRFPR, LAIR2, PROSER2, PATJ, KPNA2, C19orf33, AFAP1L2, A1BG, ENGASE, KANK2, PTPRB, COL11A2, TTC21A, LMF1, TMEM254, GRID2IP, DDRGK1, DLL3, SEPTIN10, CIAPIN1, AGRN, TACC2, MTFMT, SGIP1, TSR1, ABCC3, ZDHHC1, MORN1, PSAPL1, INTS11, KRT31, POLG, CFAP61, TXNDC16, VWA5B1, SIRT6, ECHDC3, CAPNS1, CIMIP2B, FREM1, FRAS1, PJVK, ASCL1, LPIN3, TLL2, MYOF, TJP1, CHRNA3, MINAR1, TCERG1, LENG8, KIAA1217, ITGB1BP1, MINK1, ALPK1, GFY, CHAT, NEB, PLCB1, WFDC1, PCDHB6, DNAJA4, ATR, INCENP, SCN10A, SNCAIP, DCPH1, PLEKHA4, GLI3, MPO, WDFY2, NMBR, VAMP2, MYO3A, SLC39A3, COL12A1, ZRSR2, FMNL1, MYH6, SYNM, OBSCN, KIF1B, COG4, TUB, OR52L1, ANO8, RSKR, ZNF484, S1PR3, WWC3, PTPRT, PLD2, PLEC, CCL25, CFAP251, FCHSD1, LTBP1, MTHFD1L, NCEH1, SEMA6D, SEC16B, MALRD1, MYO5C, SEPTIN1, FMC1-LUC7L2, YY1, DNAH6, BAIAP3, SRP68

Column: 12915_2022_1349_MOESM2_ESM.xlsx-Table_S2_normal_hearing_lists-Unnamed_18
Genes (181): MTFMT, ATR, VWA5B1, MYOF, SLC26A4, NCEH1, MYC, DPYD, AFAP1L2, FCHSD1, PTPRB, ACE, GRID2IP, CFAP61, TTC21A, CFAP251, SOX1, ZFYVE27, FREM1, QRFPR, BAIAP3, ALDH9A1, CIMIP2B, S1PR3, OCA2, PROSER2, FGGY, LAIR2, A1BG, NECTIN1, PJVK, FBN3, LMOD3, WDR17, ASCL1, SEPTIN10, SLC7A6OS, TCERG1, ZIC5, COL12A1, LTBP3, PLK5, KRT31, MINK1, DCPH1, MYO3A, XIRP2, ECHDC3, NOX5, PLEC, TXNDC16, SFT2D3, PRKRA, RCL1, SNCAIP, HPS1, DOCK6, ZFPM1, DSG1, COL28A1, VAMP2, LMF1, STAP2, TACC2, ARID1B, TTLL3, SEC16B, MORN1, ABCB8, GPR180, DCHS1, ENGASE, PRDM12, PDIA2, CAPNS1, NMBR, RSKR, MOK, CHAT, PRDM2, OBSCN, FMC1-LUC7L2, SLC39A3, CARMIL2, CHRNA3, MYADML2, OTOG, SEMA6D, CCL25, SOCS7, MUC16, DNAH1, ANLN, AGRN, MPO, INCENP, MTCH1, LPIN3, ZNG1F, ZRSR2, KLHDC10, ABHD14B, SYN2, MTHFD1L, P3H4, ITGB1BP1, ANO8, OR52L1, PLD2, KIF1B, WFDC1, TMPRSS7, PSAPL1, TDRD6, SYNE2, WDFY2, KPNA2, LENG8, MYH6, PLCB1, BAZ1A, ERCC6, DLL3, CIAPIN1, CADM1, SIRT6, RGS11, SCN10A, MALRD1, SGIP1, LTBP1, C19orf33, COL11A2, KIAA1217, DNAH6, TNIP3, GRK4, KIF1A, SEPTIN1, INTS11, SNX29, ZDHHC1, TJP1, FMNL1, YY1, ZNF484, SYNM, GLI3, PATJ, GFY, ZNF492, KANK2, DNASE1L3, ALPK1, PTPRT, DNAJA4, MYO5C, SRP68, SCN9A, POLG, TUB, FRAS1, WNT10A, NEB, PLEKHA4, WWC3, ZNF883, ALOX15, ATP8B4, COG4, TLL2, DDRGK1, ADCY10, PCDHB6, MINAR1, GRAMD1A, TSR1, ABCC3, SLC26A11, DRC4, TMEM254

Column: 12915_2022_1349_MOESM2_ESM.xlsx-Table_S2_normal_hearing_lists-Unnamed_19; 12915_2022_1349_MOESM2_ESM.xlsx-Table_S2_normal_hearing_lists-Unnamed_20
Genes (27): OPHN1, DST, CACNA1F, TBX22, KIF1B, ABCA13, USP26, PPEF1, FLG, ZNF41, ATM, GLI3, PIEZO1, IFT140, FLNA, USH2A, DMD, RP1L1, ZNF469, CNGB1, NEB, RPGR, FRAS1, ATP6AP2, BMP15, GRN, NPHP3

Column: 12915_2022_1349_MOESM2_ESM.xlsx-Table_S2_normal_hearing_lists-Unnamed_21; 12915_2022_1349_MOESM2_ESM.xlsx-Table_S2_normal_hearing_lists-Unnamed_22
Genes (14): DYNC2H1, ZNF469, FLG, FREM1, ABCA13, CACNA1H, LAMA5, NEB, SACS, CNGB1, PIEZO1, DNAH5, RP1L1, GLI3

Column: 12915_2022_1349_MOESM2_ESM.xlsx-Table_S2_normal_hearing_lists-Unnamed_23; 12915_2022_1349_MOESM2_ESM.xlsx-Table_S2_normal_hearing_lists-Unnamed_24
Genes (13): PIEZO1, GLI3, ATR, NPHP3, FRAS1, FLG, DNAH1, KIF1B, RP1L1, NLRP14, ATM, BBS9, DST

Column: 12915_2022_1349_MOESM2_ESM.xlsx-Table_S2_burden_analysis_lists-Table_S2_Genes_with_extreme_SLP_values_from_the_burden_analysis
Genes (268): R3HCC1L, ASXL3, TCAP, RAB1B, ARHGAP6, TRIM72, IFT80, ZBTB7C, HNRNPA0, SOX13, RNF112, RBBP9, FUT5, ADAMTS13, SENP8, ARAP3, ZNF507, UTS2R, ZNF492, PGLS, CCDC81, CACNA1I, BGN, EPHA10, KRTAP22-1, TRIM48, SLFN12, PIP5KL1, PHLPP1, POLH, OPLAH, ADCY7, GBP6, TMPRSS5, ZNF705G, DHX16, CERS3, SLC44A5, SLC24A3, HS6ST1, PCBP4, MKI67, NMRK2, LIPK, KLHL11, ANOS1, ASPG, ABCC4, RAD54L, PTPRD, OR56A4, SRGAP3, HAS1, TMEM214, PCDHB10, EIF5A, COL9A1, TNFRSF4, FAM47C, RYBP, LEMD2, BUB1, WDR54, ZNF222, JAG2, SAPCD1, ACOXL, ESYT1, KIAA0513, CABLES1, CTSZ, HSPA4, PIM3, PDAP1, DCAF11, ZNF638, IFIH1, RAPSN, MPPE1, KRT33A, GAS2L2, AFF1, STAMBPL1, RPS6KA5, GOLM1, PRR3, SGSM2, UGT2B7, DHX57, ALDOB, MTHFSD, MRPL39, DNAJB12, SCML4, ETV5, MAP3K1, PPFIA1, NCKAP5L, ELFN2, PLS3, YOD1, SURF4, CFAP100, THBS1, SLC11A2, RPH3AL, SUDS3, SPINT1, ALG9, TNPO3, CYFIP1, CDK15, EFCAB3, USP35, KCNRG, SLFN5, IREB2, LIPN, GPR174, NID2, CHD5, LMTK3, LIPE, ABCA7, NDRG1, TRABD2B, FLOT1, LYG2, CRB1, CLASP2, LETMD1, CLEC1A, KCNK9, RFC3, AEN, ADAM33, ABCA9, FAF2, AVIL, OR2B6, SSTR5, KIF1B, ZNF264, FAM89A, ADGRL1, UBE3A, JAKMIP2, PSMG3, SNCB, MAP3K12, SETD7, MICU3, WNK4, CYP1B1, SCAF1, ZNF233, DAXX, PRDM11, NTNG1, LY75, RPL18A, GTF2A2, KATNAL2, ABRACL, LHX5, LSM11, MOV10, CD40, PALMD, BET1, NOX3, KIAA1755, SNRPA1, PARP2, MGAT4A, SLC39A12, SERPINA6, ANKRD27, STXBP5L, ZC3H7B, CCNE2, C14orf132, ENDOG, ANGPT4, MS4A2, PPIL1, PPP1R11, TBC1D21, KRTAP1-4, CLEC4F, CYSLTR2, PDIA5, TGFA, MED15, PTGR1, C16orf95, ACSM2B, SMOX, SOX10, MRPL54, OR52E6, OTOF, FGFR1, KDM3B, ZNF777, MLH1, SPATA16, BTBD7, SRP68, OXT, HSD11B2, DLX3, EVA1A, PATL2, CLEC16A, SPTBN2, SGPL1, PTPRS, TRPM1, MMP27, VLDLR, CPT2, PLEKHN1, CFAP54, ZNF414, GIMAP4, IL11, NEK5, ATP2B1, KANK1, EIF4EBP2, SPOCD1, MTHFD1, CTSG, PPP1R21, C9orf40, SMTN, ASH1L, PSMD3, PRKAB2, ZBTB18, ZNF503, SCG3, EDDM3B, FBN1, NPC1, POLD3, AP1G1, ZC3H12A, KLF17, ZNF727, COA3, AKNA, LMCD1, ATP1B4, ENY2, ERRFI1, FSIP2, HHIPL1, C19orf47, RNF148, DAG1, SORD, RCAN1, FBXL14, PHF21B, NME6, TIMM8B

Column: 12915_2022_1349_MOESM2_ESM.xlsx-Table_S2_burden_analysis_lists-Unnamed_1
Genes (269): GOLM1, CDK15, TRIM48, CLEC1A, LMTK3, ZBTB18, PALMD, DHX57, SSTR5, ENDOG, NID2, ZNF222, SLC39A12, AP1G1, LIPK, R3HCC1L, TRABD2B, CD40, PPP1R11, RAPSN, MICU3, MMP27, SPATA16, AVIL, DAXX, OR56A4, SMOX, BTBD7, ASH1L, ASPG, MS4A2, ANOS1, SLC24A3, CRB1, PLS3, ABCA9, HNRNPA0, SPTBN2, KLF17, LIPE, BUB1B-PAK6, DNAJB12, MKI67, ENY2, PGLS, NDRG1, NOX3, PPP1R21, ZNF233, TBC1D21, RYBP, NME6, ESYT1, OXT, SCML4, PRR3, RNF112, ZNF414, ANGPT4, PSMD3, CCDC81, C9orf40, HS6ST1, NPC1, POLD3, OR52E6, SENP8, HSPA4, CLASP2, MTHFD1, TRPM1, CHD5, PARP2, ZNF777, SMTN, TNFRSF4, FBN1, EIF5A, ZNF705G, PSMG3, JAG2, ACOXL, NCKAP5L, KLHL11, CTSG, SURF4, PCBP4, DHX16, PLEKHN1, EFCAB3, POLH, LSM11, ATP1B4, C19orf47, NMRK2, PDIA5, ADAM33, KRT33A, DLX3, IREB2, SLFN12, FAM47C, COL9A1, KCNRG, CERS3, ALG9, TIMM8B, PDAP1, RPH3AL, PHF21B, FAF2, SCAF1, PTPRD, ATP2B1, MGAT4A, ZC3H12A, FUT5, LETMD1, PIP5KL1, PCDHB10, WDR54, DAG1, CTSZ, ETV5, ANKRD27, RCAN1, MPPE1, MED15, CFAP54, ABCA7, HAS1, TMPRSS5, SOX10, BGN, TGFA, LHX5, CCNE2, ADCY7, ABRACL, OTOF, CLEC4F, GTF2A2, TCAP, THBS1, NTNG1, HSD11B2, PPIL1, KATNAL2, SRGAP3, ZNF264, SAPCD1, SLFN5, KIAA0513, JAKMIP2, PTPRS, RPL18A, CLEC16A, COA3, HHIPL1, IL11, ACSM2B, ZNF492, UBE3A, SGPL1, RAD54L, IFT80, RFC3, LEMD2, RNF148, BUB1, GPR174, MRPL39, IFIH1, ABCC4, ADGRL1, EPHA10, KRTAP1-4, RPS6KA5, OPLAH, MAP3K1, RBBP9, GAS2L2, SLC11A2, SETD7, CFAP100, C16orf95, DCAF11, UTS2R, NEK5, KDM3B, UGT2B7, ZNF727, YOD1, ZC3H7B, MTHFSD, AFF1, KIAA1755, PHLPP1, SCG3, CACNA1I, MRPL54, LYG2, LMCD1, TNPO3, ZNF638, BET1, FBXL14, SGSM2, KIF1B, EDDM3B, ALDOB, GBP6, VLDLR, PATL2, SRP68, PRDM11, SNCB, SPOCD1, MOV10, FGFR1, RAB1B, ASXL3, SPINT1, FLOT1, FAM89A, C14orf132, SERPINA6, SUDS3, FSIP2, ARAP3, ERRFI1, ADAMTS13, ZNF503, EVA1A, SNRPA1, STXBP5L, ZNF507, KCNK9, ZBTB7C, SOX13, CABLES1, SORD, EIF4EBP2, LY75, AEN, CYFIP1, WNK4, MLH1, PPFIA1, LIPN, STAMBPL1, ARHGAP6, MAP3K12, CYP1B1, KRTAP22-1, CPT2, PTGR1, SLC44A5, PIM3, TRIM72, OR2B6, ELFN2, TMEM214, AKNA, CYSLTR2, PRKAB2, KANK1, USP35, GIMAP4

Column: 12915_2022_1349_MOESM2_ESM.xlsx-Table_S2_burden_analysis_lists-Unnamed_4; 12915_2022_1349_MOESM2_ESM.xlsx-Table_S2_burden_analysis_lists-Unnamed_5
Genes (359): KCNQ1, GTF2E2, TOX, PXMP4, RCOR3, ZFC3H1, NT5DC4, EEF1D, ANXA1, MICALL1, WNT5A, MSRB1, TBR1, TMEM138, INSL6, CARD8, PRR15, PRPF8, XPO4, UBAP2, ERBB4, ATP6V1C2, LRRC23, HABP4, SLCO5A1, RAB23, RGS7, PI16, MS4A12, FBXL12, SMIM5, SERINC1, TRIP12, TMED5, HCLS1, CLEC10A, BTG3, ZNF564, ZNF780A, C2CD4B, ZNF319, MAP3K7, LRPAP1, FFAR4, RPH3A, SPINK4, ASAP2, MYO1G, DNAH1, TOMT, MAP3K10, DBF4B, SCAI, OR7C1, BCKDHB, KLC1, OR51G2, GPATCH1, HEXIM2, SBNO2, FOXP1, PCGF2, MYO5A, EIF2AK1, C11orf16, CCDC190, MRPL1, ITPR1, TMEM232, TAF2, TMEM106A, TAS2R16, CCNB1, CEP85L, TSPO, HOXA11, FOXG1, MCM8, MRPL3, TBC1D1, GOLGA8J, ANK2, TMEM25, POTEC, SDSL, FUBP3, HGF, GPR132, EPAS1, NAPB, PLCB3, PBK, GPANK1, PSPN, SOCS1, RAB5C, SMCHD1, NAAA, RALBP1, OR4L1, XPA, NDUFB6, ENHO, PABPC1, PTGER3, DNALI1, SLC28A2, HIPK1, IL19, STEAP4, UTS2B, PCDHB2, KCTD7, NDUFA12, ZNF98, HMCES, SERPINB6, IL2, PRR22, FRRS1, FANCC, WFDC3, TMUB1, PYROXD1, ERC1, TM4SF18, C8orf76, NEURL1B, AREL1, PAX8, DDIT4, SENP6, GPR161, C20orf173, IGFBP3, CNOT6, KPNA6, SHISA8, NFE2L3, FCRL5, TSPYL1, MRPL22, CD79A, FHL5, OSBPL9, PINLYP, HEATR3, IFNA2, DPT, MS4A5, CCK, SEMA4G, MAP2K7, NKTR, RRAS2, EXD1, PEX1, MORC1, STON1-GTF2A1L, DUS4L-BCAP29, ABCD3, HOXA3, MAK16, HAUS5, APLP2, ARSJ, APEX1, CD22, DNAJC25-GNG10, SLC44A4, SMCO1, SSC4D, DAB2, ENTPD6, C9orf152, NCAPH, RGS5, ANXA10, LLGL2, LSS, SLC10A1, TBK1, TPRA1, PPP1R3G, SUPT6H, POU4F3, TIGD1, ZFYVE19, KRTAP4-12, RTN3, RCSD1, SPIB, TIMP4, MAFF, THUMPD1, SNX10, RNF186, CYP3A5, DISC1, PDGFRA, OSTF1, ZNF510, COL5A1, LMLN, PRDM5, GFOD2, FAAH, USB1, RSPH10B, CYP3A7-CYP3A51P, FAM174B, CFAP77, MRPS25, FGD1, RBM23, SEC24D, DDC, POLG, PPM1M, ATF6B, PCDHGA3, NOL11, ARMC1, DVL2, OR6K3, RAB39A, KCNJ5, XAGE5, ADAM9, NEUROD4, RGR, EXOC3L2, MRPL14, ZNF614, ABCA6, LRFN4, KLK1, THAP5, SRC, CES3, DPY30, OR5T3, C4orf46, MBD3L1, SLC27A6, SRSF11, FGL2, TULP3, CIMAP1D, SP140L, OR2L5, ZNF891, HHLA1, PCSK6, KRTAP4-5, RBMX, HNRNPAB, KCTD4, ACCSL, NKPD1, ACTA2, UBA3, NBPF26, NLRP4, ZNF396, CPEB1, ESR2, WDR74, LAMB3, RLN2, SLC3A1, RSRP1, SLC4A2, SLC25A21, SYPL2, CPT1A, XRCC1, HNRNPH3, GOLGA1, FBXL15, MTMR6, GAR1, SHOX2, EBP, FCRL4, DUSP2, ELAC2, TMEM204, BCO2, GZMB, PTGDS, CEACAM3, MAN2B1, TWF2, MEFV, SYTL4, KDM1B, EFCAB8, IDE, NDUFS2, XIRP2, RNF111, SLFN11, DDX21, MTARC2, AP5S1, MNX1, SLC30A6, IGSF5, CCDC184, TGFB3, CCNK, OR4N5, C11orf42, PGLYRP4, CD37, PCDHB8, SERPINI1, RDH16, FN3KRP, ZNF865, PLA2G4B, PEX5, ECEL1, CLIC3, FZD6, NUP153, TRIML2, EEF1AKMT4, LST1, INSM2, MPDZ, SMR3A, TBCA, MCAM, GSG1L, PEMT, KLHDC8B, DCTPP1, ANKLE1, NUDT8, GJB6, GDPD5, COX16, SSC5D, SPATA20, ZBTB16, TMED1, EMC6, FRG2B, TOMM20, OLA1, FCGR3B, IL11RA, C19orf38, GRID2, CBY1, SLC25A30, LRRN4CL
